Paper: PMC11166010
Source: Rummagene, which extracts columns of genes from supplementary tables. Genes are given as human symbols even where the study used another organism, and not in the table's order.

Column: fvets-11-1382288.nxml-Table_1-Gene_name
Genes (5): IL10 IL18 IL4 MUC2 TJP1
